Gene lists read by software from the paper's tables and supplementary files (Rummagene). Names were converted to human gene symbols, whatever the organism studied; row order is not kept.

Genes (10): IFRD1 IGF2R IL17RA IL1R2 IL1RAP IL1RN IL6R IMPDH1 INPP5A IQGAP1
Column: Table_2.docx-87-IQGAP1
Caption: mRNAs in the Gray module, of which information about the network is presented in **Supplementary Table S2**  Click here for additional data file

Genes (34): ACSL1 ADGRE3 ALOX5 ANKS1A AQP9 ARAP1 ARID3A ASPRV1 ATP6V0B ATP6V1B2 BASP1 BCL3 BCL6 BTBD10 C5AR1 CANT1 CEACAM3 CEBPB CELF2 CHST15 CMTM2 COP1 CPD CSF3R CUX1 DCP2 DYSF GAB2 GCA HCK HMGCR HSDL2 HSPA1A IFNGR1
Column: Table_2.docx-87-EXTL3
Caption: mRNAs in the Gray module, of which information about the network is presented in **Supplementary Table S2**  Click here for additional data file

Genes (9): HMGCR HSD17B11 HSDL2 HSPA1A ICAM3 IFITM2 IFNAR1 IFNGR1 IFNGR2
Column: Table_2.docx-88-IFNGR2
Caption: mRNAs in the Gray module, of which information about the network is presented in **Supplementary Table S2**  Click here for additional data file

Genes (22): ACSL1 ADGRE3 AQP9 ARID3A ATP6V1B2 BASP1 BCL6 C5AR1 CEBPB CELF2 CHST15 CMTM2 CSF3R CXCR1 CYB5R4 EXTL3 FCGRT FPR1 FRAT2 GAB2 GCA HSDL2
Column: Table_2.docx-88-GCA
Caption: mRNAs in the Gray module, of which information about the network is presented in **Supplementary Table S2**  Click here for additional data file

Genes (9): GK GMIP GNB2 GPAT3 H2AC20 H2AJ HAL HCK HLX
Column: Table_2.docx-89-HLX
Caption: mRNAs in the Gray module, of which information about the network is presented in **Supplementary Table S2**  Click here for additional data file

Genes (21): ACSL1 AQP9 ARAP1 ARID3A ATP6V1B2 BASP1 BCL3 BCL6 C5AR1 CEBPB CHST15 CSF3R CUX1 CXCR1 DENND5A DYSF FCGR2A FNDC3B GAB2 GCA H2AJ
Column: Table_2.docx-89-GCA
Caption: mRNAs in the Gray module, of which information about the network is presented in **Supplementary Table S2**  Click here for additional data file

Genes (48): ABHD5 ACOX1 ACSL1 ACSL4 ADGRE5 AKIRIN2 ALOX5AP ANXA3 AQP9 ARHGAP9 ATP6V0B ATP6V1B2 B4GALT5 BASP1 BCL2A1 BCL3 BCL6 BEST1 CD58 CEBPB CEBPD CELF2 CHIC2 CMTM2 CMTM6 COP1 CPD CSF3R CXCR1 CXCR2 CYB5R4 CYRIB CYSTM1 DYSF EGLN1 ETS2 EVI2B EXOC6 FAM8A1 FBXL5 FCGR2A FLOT2 FNDC3B FOS FPR1 FRAT1 FRAT2 GAB2
Column: Table_2.docx-90-ACSL1
Caption: mRNAs in the Gray module, of which information about the network is presented in **Supplementary Table S2**  Click here for additional data file

Genes (51): ARHGAP25 ARID3A ASPRV1 ATP6V0B ATP6V1B2 B4GALT5 BASP1 BAZ2B BCL2A1 BCL3 BCL6 BEST1 C1RL C3orf62 C5AR1 CCNJL CDA CEBPB CEBPD CFLAR CHST15 CMTM2 CMTM6 COP1 CPD CPSF4 CSF3R CTBS CXCR1 CXCR2 CYB5R4 CYRIB DENND5A DIP2B DNTTIP1 DYSF EGLN1 ELL ETS2 EVI2B EXOC6 EXTL3 FAM8A1 FBXL5 FCGR2A FCGRT FCHO2 FHIP2A FLOT2 FNDC3B PRMT2IP
Column: Table_2.docx-91-FNIP1
Caption: mRNAs in the Gray module, of which information about the network is presented in **Supplementary Table S2**  Click here for additional data file

Genes (8): FLOT2 FNDC3B FNIP1 FOS FPR1 FRAT1 FRAT2 GAB2
Column: Table_2.docx-92-GAB2
Caption: mRNAs in the Gray module, of which information about the network is presented in **Supplementary Table S2**  Click here for additional data file

Genes (30): ABHD5 ACOX1 ACSL1 ACSL4 ADGRE3 ADGRE5 AGO4 AGTPBP1 AKR1B1 ALOX5AP ALPK1 ANKRD13A AQP9 ARHGAP19 ATP6V0B ATP6V1B2 BASP1 BCL3 BCL6 CD58 CEBPB CHST15 CPSF4 CSF3R CXCR1 CYB5R4 CYSTM1 DYSF FBXL5 FCGR2A
Column: Table_2.docx-92-ARAP1
Caption: mRNAs in the Gray module, of which information about the network is presented in **Supplementary Table S2**  Click here for additional data file

Genes (14): CYRIA EXOC6 EXTL3 F11R F5 FAM8A1 FBXL5 FCGR2A FCGRT FCHO2 FFAR2 FGR FHIP2A FLOT2
Column: Table_2.docx-93-FLOT2
Caption: mRNAs in the Gray module, of which information about the network is presented in **Supplementary Table S2**  Click here for additional data file

Genes (20): ACSL1 ADGRE5 ALPK1 AQP9 ARID3A ATP6V1B2 BASP1 BCL3 BCL6 CCNJL CEBPB CHST15 CSF3R CXCR1 CXCR2 CYB5R4 DYSF ETS2 FBXL5 FCGR2A
Column: Table_2.docx-93-ANXA3
Caption: mRNAs in the Gray module, of which information about the network is presented in **Supplementary Table S2**  Click here for additional data file

Genes (6): DYSF EGLN1 ELL ETS2 EVI2B EXOC6
Column: Table_2.docx-94-EXOC6
Caption: mRNAs in the Gray module, of which information about the network is presented in **Supplementary Table S2**  Click here for additional data file

Genes (36): ACOX1 ACSL1 ACSL4 ADAM8 ADGRG3 AGTPBP1 AKIRIN2 ALPK1 ANPEP APBB1IP APMAP AQP9 ARAP1 ARID3A ATP6V1B2 BASP1 BAZ2B BCL3 BCL6 BRI3 C3orf62 C5AR1 CANT1 CCNJL CDA CEBPB CHST15 CMTM2 CREB5 CSF3R CXCR1 CXCR2 CYSTM1 DENND5A DYSF PRMT2IP
Column: Table_2.docx-94-AQP9
Caption: mRNAs in the Gray module, of which information about the network is presented in **Supplementary Table S2**  Click here for additional data file

Genes (13): CSF3R CTBS CUX1 CXCR1 CXCR2 CYB5R4 CYSTM1 DAZAP2 DCP2 DENND5A DHX34 DNTTIP1 DPP7
Column: Table_2.docx-95-DYSF
Caption: mRNAs in the Gray module, of which information about the network is presented in **Supplementary Table S2**  Click here for additional data file

Genes (29): ABTB1 ACOX1 ACSL1 AKR1B1 ALPK1 ANXA3 APBB1IP AQP9 ARID3A ATP6V1B2 BASP1 BCL6 BEST1 BRI3 CAPZA2 CBL CD46 CD58 CEBPB CFLAR CHST15 CMTM2 CMTM6 COP1 CPD CSF3R CTBS CUX1 CXCR1
Column: Table_2.docx-95-ACSL1
Caption: mRNAs in the Gray module, of which information about the network is presented in **Supplementary Table S2**  Click here for additional data file

Genes (7): CMTM2 CMTM6 COP1 CPD CPSF4 CREB5 CSF3R
Column: Table_2.docx-96-CSF3R
Caption: mRNAs in the Gray module, of which information about the network is presented in **Supplementary Table S2**  Click here for additional data file

Genes (33): ABTB1 ACOX1 ACSL1 ACSL4 ADGRE3 ADGRE5 AGO4 AKR1B1 ALOX5 ALPK1 AQP9 ARID3A ASPRV1 ATP6V0B ATP6V1B2 B4GALT5 BASP1 BCL2A1 BCL3 BCL6 BEST1 BMS1 C1RL CA4 CEACAM3 CEBPB CEBPD CELF2 CFLAR CHST15 CMTM2 COP1 RUSF1
Column: Table_2.docx-96-CMTM2
Caption: mRNAs in the Gray module, of which information about the network is presented in **Supplementary Table S2**  Click here for additional data file

Genes (14): CANT1 CAP1 CAPZA2 CBL CCNJL CD46 CD93 CEACAM3 CEBPB CELF2 CFLAR CHMP2A CHST15 CMTM2
Column: Table_2.docx-97-CMTM2
Caption: mRNAs in the Gray module, of which information about the network is presented in **Supplementary Table S2**  Click here for additional data file

Genes (29): ABTB1 ACOX1 ACSL1 ADGRE3 ADGRE5 AGO4 ALOX5 ALOX5AP ANKS1A AQP9 ARAP1 ARID3A ASPRV1 ATG16L2 ATP6V0B ATP6V1B2 B4GALT5 BCL2A1 BCL6 BEST1 BTBD10 C1RL C5AR1 CA4 CAPZA2 CCNJL CEACAM3 CEBPB RUSF1
Column: Table_2.docx-97-ATP6V1B2
Caption: mRNAs in the Gray module, of which information about the network is presented in **Supplementary Table S2**  Click here for additional data file

Genes (15): B4GALT5 BASP1 BAZ2B BCL2A1 BCL3 BCL6 BEST1 BRI3 BST1 BTBD10 C1RL C5AR1 CA4 CANT1 PRMT2IP
Column: Table_2.docx-98-CANT1
Caption: mRNAs in the Gray module, of which information about the network is presented in **Supplementary Table S2**  Click here for additional data file

Genes (26): ACOX1 ACSL1 ACSL4 ADAM8 ADGRE5 ADM AGO4 AKIRIN2 ALOX5 ANKRD13A ANXA3 APBB1IP APMAP AQP9 ARAP1 ARHGAP9 ARID3A ASPRV1 ATP6V1B2 B4GALT5 BASP1 BCL2A1 BCL3 BCL6 BRI3 RUSF1
Column: Table_2.docx-98-APBB1IP
Caption: mRNAs in the Gray module, of which information about the network is presented in **Supplementary Table S2**  Click here for additional data file

Genes (15): ACSL1 ACSL4 ADM ALOX5 ALPK1 ANPEP ANXA3 AQP9 ARAP1 ARHGAP9 ARID3A ASPRV1 ATP6V0B ATP6V1B2 ZRANB2
Column: Table_2.docx-99-ATP6V1B2
Caption: mRNAs in the Gray module, of which information about the network is presented in **Supplementary Table S2**  Click here for additional data file

Genes (39): ABTB1 ACOX1 ACSL1 ACSL4 ADAM8 ADGRE5 AGO4 AKR1B1 ALOX5 ALOX5AP ANP32A ANPEP ANXA3 AQP9 ARAP1 ATP6V0B LUC7L3 XPNPEP3 XRCC2 YRDC ZFC3H1 ZMAT3 ZNF14 ZNF223 ZNF394 ZNF430 ZNF483 ZNF493 ZNF549 ZNF557 ZNF577 ZNF652 ZNF669 ZNF674 ZNF682 ZNF69 ZNF738 ZNF786 ZNF860
Column: Table_2.docx-99-ATP6V1A
Caption: mRNAs in the Gray module, of which information about the network is presented in **Supplementary Table S2**  Click here for additional data file

Genes (63): ABRAXAS1 ALPK1 ANKRD13A BASP1 BAZ2B CDC42SE1 CPEB2 CREB5 DENND5A DIP2B EID2B EXO5 EXOSC1 FHIP2A FKBP14 FUT6 GLO1 GLYR1 GRIPAP1 INPP5A LMOD3 MACROH2A1 MFSD11 MICAL1 MXD1 MYG1 MYO9B NADK NBPF10 NBPF3 NPRL2 OCIAD1 PALM2AKAP2 PEA15 PHF21A POFUT1 PPM1K PRDX3 PYGL SDHAF2 SEMA3E SH3BP5L SLC19A1 SLC25A3 SON ST8SIA4 TBC1D14 TDP1 TDRD1 TLE3 TMEM126B TNFAIP2 TNFAIP8 TNFSF15 TSSC4 UBAC2 USP15 USP32 VPS13B ZBTB34 ZDHHC18 ZNF493 ZNF689
Column: Table_5.docx-0-Node_mRNAs
Caption: sequence, 63 mRNAs appearing more than 4 times were obtained as the hub genes (**Supplementary Table S5**)  Click here for additional data file

Genes (50): PICALM PIK3CD PISD PKN2 PLPPR2 PPFIA1 PPP1R12A PPP4R1 PREX1 PXN PYGL RAB33B RAB5C RASSF2 RESF1 RFX1 RGS2 RNF19B RNF24 RXRA SBNO2 SERINC1 SH3BP5L SLC19A1 SORL1 SPAG9 SRPK1 ST8SIA4 STAT3 STK40 STX6 SUSD6 SVIL SYNJ1 TBC1D14 TLE3 TMEM126B TNFAIP2 TRIB1 TUT7 UBXN2B UNC13D USP15 USP6 VPS8 XKR8 ZBTB34 ZDHHC18 ZNF281 ZSWIM6
Column: Table_4.docx-0-mRNA
Caption: for AS. The intersection of each module with differentially expressed mRNAs is shown in **Supplementary Table S4**  Click here for additional data file

Genes (51): C5AR1 CANT1 CAPZA2 CBL CDC42SE1 CFLAR CPEB2 CREB5 CREBRF CUX1 DCP2 DENND5A DIP2B DPP7 DYSF FHIP2A GLT1D1 GMIP GNB2 GPSM3 IL17RA INPP5A IQGAP1 IQSEC1 IRAG2 ITGAM KCNJ2 KDM6B LAT2 LYST MAP2K4 MAP3K11 MAP3K2 MAP3K5 MCL1 MED13L MEFV MSL1 MTF1 MXD1 MYD88 MYO1F MYO9B NADK NIN NLRC4 NPRL2 PDPK1 PDZD8 PHF2 PHF20L1
Column: Table_4.docx-1-PHF21A
Caption: for AS. The intersection of each module with differentially expressed mRNAs is shown in **Supplementary Table S4**  Click here for additional data file

Genes (51): ACSL4 ADAM8 AKIRIN2 ALPK1 ANKRD13A ANPEP ANTXR2 APBB1IP ARAP1 ARID3A BASP1 BAZ2B BRI3 NBPF9 PACS1 PEA15 PKM POLR2A POTEF PPID PPM1A PRDM4 PRDX3 PRRC2A PSMC6 RAB8B REPIN1 RNF126 RNF220 RPS6KB2 RXRB SAFB SEC16A SON SQSTM1 SRRT SRSF10 STAT5A SYNGR2 TAPBP TCEA1 TCF25 THEM6 TNFAIP8 TSC22D4 TSSC4 UBAC2 VPS13B VPS16 YTHDC1 ZNF689
Column: Table_4.docx-2-C16orf58
Caption: for AS. The intersection of each module with differentially expressed mRNAs is shown in **Supplementary Table S4**  Click here for additional data file

Genes (49): ACTB ARAF ARHGAP17 ATP6AP1 BICRAL BRAT1 BRD2 CALM3 CARD11 CDC37 CEP350 CXCR6 DOCK8 E4F1 EIF4E FBXL3 FKBP1A GATAD2B GLYR1 GNAI2 GSDMA HLA-DMA HPS6 KAT6A KLRB1 MACROH2A1 MSN MYCBP2 MYG1 NBPF10 TMEM17 TNFSF15 TRIM38 UBE2G2 USP32 VKORC1 XPNPEP3 XRCC2 YRDC ZFC3H1 ZMAT3 ZNF394 ZNF483 ZNF493 ZNF549 ZNF557 ZNF577 ZNF669 ZNF69
Column: Table_4.docx-3-NBPF3
Caption: for AS. The intersection of each module with differentially expressed mRNAs is shown in **Supplementary Table S4**  Click here for additional data file

Genes (40): JHY LCOR LMOD3 LRRFIP1 MAFF MAGT1 MAPK8IP3 MBD4 MBOAT2 METTL21A MFSD11 MICAL1 MINDY1 MYO3B N4BP2L2 NBEAL2 NMT2 NPIPB13 OCIAD1 OGA ORC4 PALM2AKAP2 PLPP5 POFUT1 PPM1K PSMB7 QRFPR RPL11 RPL30 RPL35A RPS11 RPS25 SDHAF2 SEMA3E SHROOM4 SLC25A3 SULT1A1 TCAF1 TDP1 TDRD1
Column: Table_4.docx-4-TMEM160
Caption: for AS. The intersection of each module with differentially expressed mRNAs is shown in **Supplementary Table S4**  Click here for additional data file

Genes (34): ABRAXAS1 AKAP5 ARL16 ATG10 ATP5MG BIRC3 BLOC1S6 BLZF1 CEP19 CFAP74 CHRNA5 CLK4 DMC1 DTWD2 DUSP19 EID2B ERAP2 EXO5 FCAR FIBP FKBP14 FKBP5 FOXK1 FUT6 GCLM GDPD1 GLO1 GNPDA1 GRIPAP1 GTF2E2 HNRNPU HSD17B7 HSPA4 HYCC2
Column: Table_4.docx-5-INTS3
Caption: for AS. The intersection of each module with differentially expressed mRNAs is shown in **Supplementary Table S4**  Click here for additional data file

Genes (45): ASTE1 BAZ1A BCL7B C8orf76 CD81 CDC37 CEP350 CREBRF CUX1 DIMT1 DOCK8 FAM50A FKBP1A GGA1 GPN2 HPS6 INTS3 JMJD8 KAT6A LARP4B LRRC41 MATK MRPL36 MTMR4 NCKAP1L NDUFA1 NFAT5 NRDC PAN3 PAPOLA PDXP PICALM PLPP5 PSMC4 PUF60 RERE SBNO2 SETD3 SMG7 SORL1 STAT5B TAB2 TINF2 TMEM35B ZFC3H1
Column: Table_3.docx-0-mRNA
Caption: were differentially expressed, among which 491 mRNAs were upregulated and 625 mRNAs were downregulated (**Supplementary Table S3**)  Click here for additional data file

Genes (48): APBB1IP C1orf174 CANT1 CBL CENPB CLIP1 COX17 EHBP1L1 GLRX3 GPN3 HARS2 HIRIP3 IRAK2 KLRC1 KMT2B LCMT1 MAN1B1 MAN2A1 MED13L MIF4GD MRPL33 NDUFA12 NDUFB4 NGRN NIN NUDC PKN2 POLE3 PPP1R10 RESF1 RHEB RPL36AL SDHAF2 SFR1 SLC41A3 STAT5A SYF2 THEM6 TMEM141 UBAC2 UBE4A UNC50 VPS13B XPNPEP3 XXYLT1 ZNF483 ZNF549 ZNFX1
Column: Table_3.docx-1-DENND4B
Caption: were differentially expressed, among which 491 mRNAs were upregulated and 625 mRNAs were downregulated (**Supplementary Table S3**)  Click here for additional data file

Genes (48): ADISSP ALDOB BAZ2B C1orf162 CHCHD4 CIAO1 COMMD7 COX5B DDX19B DICER1 ERAP2 EXOSC3 FBRS FEM1C GATAD2B GDI1 GIMAP6 GTF2E2 HELZ IL2RB KANSL1 LSMEM1 MAGT1 MAP2K4 MEFV MKLN1 MTF1 PHF2 PLD3 PRDX3 PSMB7 PSMD10 RAB5C RC3H2 RFX1 RNF216 RPL30 SCIMP SEMA3E SF3A3 SF3B6 SPHK2 SQSTM1 TBC1D31 TMEM17 TNFAIP8 TPRKB XRCC2
Column: Table_3.docx-2-HERC1
Caption: were differentially expressed, among which 491 mRNAs were upregulated and 625 mRNAs were downregulated (**Supplementary Table S3**)  Click here for additional data file

Genes (49): ALAD AP1G1 ASCC1 BIRC2 CCNB1IP1 CD69 CHCHD2 CIRBP CORO7 CYBC1 DDX17 DIP2B DYSF EIF4E EXO5 FKBP14 GPCPD1 GSDMA GTF3C6 HINT3 IQSEC1 KLHL36 KPNA6 LCOR LPP LYRM2 M6PR MFSD11 MSL1 MTMR3 NBEAL2 NBPF10 NCK1 NDUFS4 NGDN PCMTD1 POLR2G PSMA1 PUM2 RRP36 SEMA4D STARD3 TMEM160 TSC22D4 TSR2 TUBB UBAP2L VPS51 ZNF69
Column: Table_3.docx-3-DGUOK
Caption: were differentially expressed, among which 491 mRNAs were upregulated and 625 mRNAs were downregulated (**Supplementary Table S3**)  Click here for additional data file

Genes (46): AFG3L2 ALDH9A1 ATG4B ATP5MG ATP5PF ATXN7L3 C6orf62 C8orf33 CNOT2 CREB5 CRTAP DLGAP4 EIF3CL GNPDA1 GRIPAP1 GZMK HSPA4 ITGAX MCRS1 MRPL17 NCALD NDUFA11 NDUFB7 NIP7 PDPK1 PIM2 POLR2A POLR2F PQBP1 RRP8 TCIRG1 TMEM88 TRIM21 TRIM38 UQCRH VEGFB VKORC1 YRDC YTHDC1 ZDHHC18 ZMAT3 ZNF394 ZNF493 ZNF585A ZNF672 ZNHIT3
Column: Table_3.docx-4-BLOC1S4
Caption: were differentially expressed, among which 491 mRNAs were upregulated and 625 mRNAs were downregulated (**Supplementary Table S3**)  Click here for additional data file

Genes (49): ARID1A CCDC28B CCNQ CD160 CEP19 CEP295 COMMD5 COX6A1 COX8A CSNK1E CTSA CYCS DENND5A DNAJC8 EDEM3 EMC6 ENOPH1 ENSA EXOSC2 FYB1 GCLM GSTP1 HNRNPA0 INTS8 KLHL22 KLRB1 LMF2 MDH2 MED29 MYO9B NFKBIE NRDE2 PACSIN1 PIK3CA RBM4 REXO4 ROCK1 RPS25 RUNX3 RUSF1 SCO1 SIK3 SLC25A22 SON SP3 TRANK1 UROS VCPIP1 ZSWIM8
Column: Table_3.docx-5-MRPS18C
Caption: were differentially expressed, among which 491 mRNAs were upregulated and 625 mRNAs were downregulated (**Supplementary Table S3**)  Click here for additional data file

Genes (47): ARAP1 B4GALT7 CACYBP COX7A2 CTDNEP1 DCTN2 DCTPP1 DYNLL2 EDEM1 EP300 FAU FCAR GIMAP1 GTPBP6 HIGD1A IL12RB1 INTS9 KCTD5 LSM2 LYST MFN2 MICAL1 MRGBP MRPL20 MTMR12 N4BP2L2 NBPF9 PHF5A PIGU RNF19B SEC16A SPG11 TBC1D14 TCAF1 TDP1 TRAPPC8 TSNAX TYSND1 UFC1 UNKL UPF2 VPS16 XPC XRN1 ZNF281 ZNF577 ZSWIM6
Column: Table_3.docx-6-R3HCC1
Caption: were differentially expressed, among which 491 mRNAs were upregulated and 625 mRNAs were downregulated (**Supplementary Table S3**)  Click here for additional data file

Genes (48): ABCF1 ACAP2 ALG13 ANPEP AP5B1 CHLSN DGCR2 DPM3 EID2B FAM216A HECA HSD17B7 ID2 IGFBP7 IMP4 LMOD3 LRRFIP1 LSM1 MED27 MVB12A MYCBP2 NBN NEDD8 NUP153 PEA15 POLR3GL PPM1G PTAR1 PTPN6 RAB35 RAB9A RAD17 RPL24 RTCB SBK1 SCYL2 SLC25A43 SNIP1 TCEA1 TGS1 TIAL1 TMED1 TMEM14B TUT7 ZMAT5 ZNF669 ZNF689 ZNF821
Column: Table_3.docx-7-RPL17
Caption: were differentially expressed, among which 491 mRNAs were upregulated and 625 mRNAs were downregulated (**Supplementary Table S3**)  Click here for additional data file

Genes (46): BASP1 BSDC1 C5AR1 COMT CRYZL1 DDA1 EMC4 GDPD1 HDIP1 HNRNPU IQGAP1 ITGAM LPIN2 MAFF MBD4 MED10 MTLN NADK NAT1 PARK7 PGAP3 PLEKHF1 PLEKHF2 PPM1A PPP4R1 PRELID1 PRRC2A RCN2 REPIN1 RPS21 RPS7 SERTAD2 SKIC8 SLC25A3 SLC9A8 SSR2 STK38 STXBP2 SYNGR2 TAPBP TBC1D2B TBCE TCF25 TDRD1 WASHC4 WTAP
Column: Table_3.docx-8-SLIRP
Caption: were differentially expressed, among which 491 mRNAs were upregulated and 625 mRNAs were downregulated (**Supplementary Table S3**)  Click here for additional data file

Genes (47): AIMP2 ARID3A ARMCX6 BOP1 BRD8 CCT2 CD247 EI24 EMD FAM43A FKBP5 IFNAR2 KIAA0930 MACROH2A1 MAN2A2 MAP3K11 MRM2 MRPS11 MSN NCOA3 NUP62 NXT1 PALM2AKAP2 PCF11 POFUT1 PPP1R12A PTPN2 RNF24 RPE RPL35A RPS11 SAMD4B SETD2 SNRPF SNU13 SPAG9 SVIL TACC3 TLE3 TMA7 TRAPPC14 TRIM33 TUBA1B UBE2G2 VPS29 YWHAQ ZDHHC9
Column: Table_3.docx-9-MICOS13
Caption: were differentially expressed, among which 491 mRNAs were upregulated and 625 mRNAs were downregulated (**Supplementary Table S3**)  Click here for additional data file

Genes (47): AKIRIN2 ALDOC ANTXR2 BIRC3 BRAT1 CFLAR COA3 DBI DCK DERA EXOSC10 GEMIN6 GLTP GNPTG GPBP1L1 HACL1 HUWE1 ITPR1 KPNA1 LEMD2 MAP3K2 MARK2 MIS18BP1 MRPL11 MRPS21 MXD1 MYO1F NOL7 PACS1 PHACTR4 PHF21A PMVK PTGER2 RAB8B RASSF2 RGL2 RPL11 RPL12 SLC2A8 SLX4IP SNRPB2 TAOK1 TOMM22 TOMM40 TOMM5 UQCRB ZC3HC1
Column: Table_3.docx-10-MRPL22
Caption: were differentially expressed, among which 491 mRNAs were upregulated and 625 mRNAs were downregulated (**Supplementary Table S3**)  Click here for additional data file

Genes (47): ACP1 ADAM8 AHCTF1 ALPK1 APIP ARAF ATP5IF1 BCKDHA BICRAL CALM3 CLIC3 CXCL14 DMC1 EIF4G3 EOMES GALT GEMIN4 HDHD5 HECTD1 HNRNPL KCTD20 KDM2A KRTCAP2 LSM8 MAN2B2 MLF2 MMP23B MRPL37 MTMR14 OSBPL8 PDHB PPP1CC PRKACB PRKD2 PSMD8 RPL27 RPS6KB2 SERINC1 SH3BP5L SPG21 STK40 SULT1A1 TBCA TMEM41A UBA1 ZNF671 ZNF850
Column: Table_3.docx-11-ADGRG5
Caption: were differentially expressed, among which 491 mRNAs were upregulated and 625 mRNAs were downregulated (**Supplementary Table S3**)  Click here for additional data file

Genes (43): ADH5 AGA AIRIM AKT1 ATG10 ATOSB BEX4 C6orf47 CAPZA2 CFAP74 CHRNA5 CNOT11 DUSP28 ERH ETFA FAR1 FASLG FIBP GFM2 GPKOW GZMA HDAC1 KDM6B LAT2 NIPBL OCIAD1 OGA PAF1 PDCD6 PHF20L1 PIGK POLA2 PPID PTPMT1 RAPGEF6 RPL13A SEM1 ST8SIA4 TAF15 TMED3 TSSC4 ZHX3 ZNF207
Column: Table_3.docx-12-BRD2
Caption: were differentially expressed, among which 491 mRNAs were upregulated and 625 mRNAs were downregulated (**Supplementary Table S3**)  Click here for additional data file

Genes (49): ACTB ATG4A ATP5MC2 AUH CARD8 CDC42 CENPT CHCHD3 CMTM7 COMMD6 COQ3 CPEB2 CPT1B CXXC5 DCP2 DDX3X DIAPH1 EIPR1 FBXO8 FLII GLT8D1 GNL1 GORASP1 GTF2B HERPUD1 HOPX IL17RA MAP3K1 MBOAT2 MED20 NIT2 PHIP PLPPR2 PREX1 PSMB1 RABL3 SAFB SLC19A1 SRSF10 STAT3 TEDC1 TLN1 TMEM60 TNFSF15 UNC13D USP15 WDR33 XKR8 ZNF384
Column: Table_3.docx-13-LENG8
Caption: were differentially expressed, among which 491 mRNAs were upregulated and 625 mRNAs were downregulated (**Supplementary Table S3**)  Click here for additional data file

Genes (49): ARL2 ARRB1 BLZF1 BTBD2 CARD11 CD7 DDX47 DNAJB14 DOLPP1 DPP7 DTWD2 FAM162A FAM32A FOXK1 GNL2 GNPDA2 HAUS7 HIC2 KANSL2 MINDY1 MRPL10 MUL1 NLRP1 NMT2 NSMCE1 OSGEP OTUD5 PIGC PKM PXN RCC2 RNF220 RPGR RPUSD2 S1PR4 SAMM50 SAXO6 SENP6 SH2B3 SLC25A5 SMIM11 STX6 SYNJ1 TARP TMEM258 TSPAN31 UBR5 WAC ZNF12
Column: Table_3.docx-14-MRTO4
Caption: were differentially expressed, among which 491 mRNAs were upregulated and 625 mRNAs were downregulated (**Supplementary Table S3**)  Click here for additional data file

Genes (49): AGPAT1 AKAP5 AKR7A2 ARRB2 ATP2A3 ATP6AP1 CKS1B CLASP1 COMMD1 DIS3L FBXL3 GHITM GMIP GNMT HACL2 HYCC2 INPP5A KHNYN KLRF1 MAGED1 MAPRE1 MRFAP1 MRPL32 MTFP1 NDUFA8 NDUFB2 NPEPPS NPIPB13 NRBP1 PDZD8 PSMB10 RGS2 RIOK2 RRAGA SAYSD1 SEPTIN2 SHOC2 SIVA1 SKAP1 SLC27A3 STN1 SUSD6 TBC1D4 TNFAIP2 TSEN15 UFSP2 VAMP8 VPS8 WBP1L
Column: Table_3.docx-15-SARNP
Caption: were differentially expressed, among which 491 mRNAs were upregulated and 625 mRNAs were downregulated (**Supplementary Table S3**)  Click here for additional data file

Genes (48): AGFG1 AKR1C3 ALKBH5 BCDIN3D BICD2 BRI3 CUTA DEXI DNLZ EPHB1 GNA13 HDAC7 HECTD4 HS6ST1 LSM4 LTN1 MEPCE MGRN1 MYD88 MYG1 NPRL2 PPFIA1 PSMA6 PSMC6 RBMX RNF126 RPL14 RPL22 RPL9 RPLP0 RXRB RXYLT1 SEPHS2 SLC40A1 SNAP23 SRPK1 STX5 TARDBP TMCO1 TMEM39B TSPAN3 UBE3B UBE4B UBIAD1 UGGT1 USP6 UVSSA ZC3H4
Column: Table_3.docx-16-MRPS26
Caption: were differentially expressed, among which 491 mRNAs were upregulated and 625 mRNAs were downregulated (**Supplementary Table S3**)  Click here for additional data file

Genes (50): AIFM1 AK2 ATP5PB BCKDK BRK1 CDC26 CHN2 COX14 DCTN6 DDX46 DUSP19 EEF1E1 EIF4G2 F13A1 FCHO1 GLYR1 GNAI2 GPS1 IFT25 IGF1R IRAG2 KHSRP MCEE MCL1 MED19 METTL1 MOCS2 MYO3B NBPF3 NCR3 NDUFB5 NUP35 NXF1 ORC4 PISD PJA2 PLAC8 POTEF PSMC3 QRFPR RAB33B RBBP4 SLC25A19 SMIM19 SRRT SZRD1 TMEM115 TMEM242 UBXN2B YIF1A
Column: Table_3.docx-17-CBLL1
Caption: were differentially expressed, among which 491 mRNAs were upregulated and 625 mRNAs were downregulated (**Supplementary Table S3**)  Click here for additional data file

Genes (48): ATP6V0E1 CAMLG CRBN DECR1 ECI2 EIF2B5 EIF3H ELP6 FBL FURIN GLG1 GLO1 HIGD2A INPP1 KLHDC2 MED8 MRPL42 MRPL47 NDST2 NDUFC2 NR1H3 NRGN OPA3 PPM1K PRPF3 RASSF4 RNF121 RNF44 RUBCNL RUVBL2 SNAPIN SNX8 SPI1 SRSF3 STX8 SUMO3 TAP2 TMEM205 TMEM230 TNF TOMM34 TRAPPC2 TRIP12 UBALD2 UBE2N UBR4 ZBTB34 ZNF557
Column: Table_3.docx-18-NSDHL
Caption: were differentially expressed, among which 491 mRNAs were upregulated and 625 mRNAs were downregulated (**Supplementary Table S3**)  Click here for additional data file

Genes (43): ADK AP1B1 BCL6B BLOC1S6 CD2BP2 CDK14 CLK4 COTL1 COX6C CXCR6 E4F1 EHF EXOSC7 FUT6 ITGA2B KCNJ2 MBD6 MRPL34 MRPS12 PARVG PDE5A PDP1 POLR1C PTGES2 PYGL RAN RP9 RPL26L1 RPL29 RXRA SEMA4B SLC66A3 TBC1D19 THOC7 TP53BP1 UGP2 USP8 VAPA VPS25 WBP2 YPEL5 ZEB2 ZFP90
Column: Table_3.docx-19-COX4I1
Caption: were differentially expressed, among which 491 mRNAs were upregulated and 625 mRNAs were downregulated (**Supplementary Table S3**)  Click here for additional data file

Genes (47): ACSL4 ADRB2 ANAPC11 ARFGEF1 ARHGEF1 COG2 COPS6 COPS7A COPZ1 DHX9 DIABLO EMP3 GLT1D1 GM2A GNAI3 GNB2 GTF2A2 GTF2H5 HADH HAPSTR1 HDDC2 HERC4 HLA-DMA ICE1 JHY MAGOH MAP3K5 MRPS22 MRPS7 MXD4 MYL12B NHP2 NLRC4 OSBPL5 PAGR1 PIK3CD PLEKHO1 PRDM4 SDR39U1 SEC61G SELENOS SELPLG SEMA4C SNX13 TRIB1 ZMYM2 ZNG1B
Column: Table_3.docx-20-IDNK
Caption: were differentially expressed, among which 491 mRNAs were upregulated and 625 mRNAs were downregulated (**Supplementary Table S3**)  Click here for additional data file

Genes (23): ACAT2 ARL16 CCDC18 CHMP1A COLQ DCTN4 DDX50 DEDD GPSM3 NCOR1 PGRMC2 PKD2 PMPCB PPM1B PTK2B RASGRP4 RNPEP SLC12A6 TAGLN2 TBCC TRAFD1 USP32 WASF2
Column: Table_3.docx-21-NUBP1
Caption: were differentially expressed, among which 491 mRNAs were upregulated and 625 mRNAs were downregulated (**Supplementary Table S3**)  Click here for additional data file

Paper: PMC9510835 (part 3 of 3)
